Source: Rummagene, which extracts columns of genes from supplementary tables. Genes are given as human symbols even where the study used another organism, and not in the table's order.

Genes (18): NTS, CAV2, ABCA1, FGG, FGB, KRT4, HIPK2, HILPDA, ANG, GDF15, HMGB3, TK1, TAGLN, SNORC, KRT19, CD24, SERPINE1, MMD
Column: pgen.1008439.s011.docx-0-Gene_Symbol
Caption: droplet associated (HILPDA)—are significantly downregulated in TK1 knockdown cells (Fig 5A, S8A Fig and **S3 Table**)  Fold change for significantly altered genes in A549 cells expressing TK1 shRNAs compared to the cells expressing non-silencing shRNA.(DOCX)  Click here for additional data file

Paper: PMC6797230
